Paper: PMC12463657
Source: Rummagene, which extracts columns of genes from supplementary tables. Genes are given as human symbols even where the study used another organism, and not in the table's order.

Column: 41375_2025_2705_MOESM6_ESM.docx-0-Antigen
Genes (19): ANPEP, CCR7, CD14, CD19, CD33, CD34, CD38, CD4, CD84, CD8A, CTLA4, FCGR1A, FUT4, IL3RA, KIT, MME, NCAM1, PTPRC, SELL
